Paper: PMC6638150
Gene lists read by software from the paper's tables and supplementary files (Rummagene). Names were converted to human gene symbols, whatever the organism studied; row order is not kept.

Column: MPP-19-2134-s013.docx-0-S_cerevisiae_protein; MPP-19-2134-s011.docx-0-Protein
Caption: Table S3 The closest Saccharomyces cerevisiae homologues of SUMOylation components in Magnaporthe oryzae  Click here for additional data file
Genes (6): PIAS2, SUMO1, NSMCE2, UBE2I, UBA2, CST9
